Source: Rummagene, which extracts columns of genes from supplementary tables. Genes are given as human symbols even where the study used another organism, and not in the table's order.

Genes (61): A1BG, A2M, AHSG, ALB, AMBP, AP2A2, APOA1, APOA2, APP, ATP11B, C3, C6, C9, CAD, CASP14, CFB, COL4A5, CP, CPA4, CST1, CYP1A1, DLAT, EPS15, FARSA, FGB, FGG, GC, GRAMD4, IL36G, ITIH4, JMJD7, KMT2A, KRT12, KRT19, KRT7, KRT74, KRT75, MROH2B, NEDD8, ORM1, ORM2, PCNT, PEX19, PKHD1, PLG, RAB27A, RP1L1, S100A7, SERPINA1, SERPINC1, SERPING1, SLC2A1, SPCS2, SPECC1L, SPINK5, SPRR1A, SPTBN5, SUB1, TACC2, TF, UNC80
Column: Table_8.XLSX-G1-G2-gene
Caption: expressed between G1-Ctrl, 37 between G2-Ctrl and 61 between G1-G2 (Figure 3B, Supplementary Table **8**)  Click here for additional data file

Genes (30): ALB, AMBP, ATP11B, BPIFB2, CCNDBP1, CHAD, DEFB4A, DENR, FRMD4A, GRAMD4, HPSE, IL36G, KRT7, KRT74, MROH2B, MUC5B, ORM2, PIR, RBP4, RP1L1, S100A7, SETD2, SLC2A1, SPINK5, SPRR1A, SUB1, SYAP1, UBE4B, WSCD1, ZC3H15
Column: Table_8.XLSX-G1-Ctrl-gene
Caption: expressed between G1-Ctrl, 37 between G2-Ctrl and 61 between G1-G2 (Figure 3B, Supplementary Table **8**)  Click here for additional data file

Genes (37): AP2A2, BICDL2, CAD, CBX3, CFB, CYP4F2, DDT, EPS15, GDPD3, GET4, GSS, HIVEP2, HPSE, HSPH1, IDH3B, KLK11, KRT12, KRT75, LRP1B, MAP3K21, MDN1, MON2, MPST, MTAP, NDUFA9, PCNT, PPP2R5E, PRELP, RTCA, SACS, SETD2, SF1, SRSF10, TPD52, TSNAX, UBQLN2, UNC80
Column: Table_8.XLSX-G2-Ctrl-gene
Caption: expressed between G1-Ctrl, 37 between G2-Ctrl and 61 between G1-G2 (Figure 3B, Supplementary Table **8**)  Click here for additional data file

Genes (1955): A1BG, A2M, A2ML1, AARS1, ABCA13, ABCD3, ABCF1, ABCF3, ABHD14B, ABHD5, ABI1, ABLIM1, ABRACL, ACAA1, ACAA2, ACAD9, ACADM, ACADVL, ACAP2, ACAT1, ACAT2, ACBD3, ACLY, ACO1, ACO2, ACOX1, ACOX3, ACP3, ACSL1, ACSL3, ACTB, ACTBL2, ACTC1, ACTN1, ACTN4, ACTR1A, ACTR1B, ACTR2, ACTR3, ADD3, ADH7, ADIRF, ADK, ADRM1, ADSL, ADSS2, AFDN, AFM, AGA, AGL, AGR2, AGT, AHCY, AHNAK, AHNAK2, AHSG, AIF1L, AIFM1, AIMP1, AIMP2, AK1, AK2, AK3, AKAP9, AKR1A1, AKR1B10, AKR7A2, ALAD, ALB, ALDH16A1, ALDH1A1, ALDH1A3, ALDH2, ALDH3A1, ALDH3A2, ALDH4A1, ALDH7A1, ALDH9A1, ALDOA, ALDOC, ALOX12, ALOX12B, ALOX5, ALPK3, AMBP, AMPD3, AMY2B, ANG, ANKFY1, ANKRD13A, ANKRD22, ANKRD35, ANP32B, ANP32E, ANPEP, ANXA1, ANXA11, ANXA2, ANXA3, ANXA4, ANXA5, ANXA6, ANXA7, ANXA9, AP1B1, AP1G1, AP1M2, AP1S2, AP2A1, AP2A2, AP2S1, AP3B1, AP3D1, APEH, APEX1, APMAP, APOA1, APOA2, APOA4, APOB, APOBR, APOE, APOH, APP, APPL1, APRT, ARCN1, ARF3, ARF4, ARF5, ARF6, ARFIP1, ARG1, ARHGAP1, ARHGDIA, ARHGDIB, ARHGEF1, ARHGEF10L, ARHGEF2, ARIH1, ARL1, ARL3, ARL6IP1, ARL6IP5, ARL8B, ARPC1A, ARPC1B, ARPC2, ARPC3, ARPC4, ARPC5, ARPC5L, ASAH1, ASL, ASMTL, ASPG, ASPH, ASPRV1, ASS1, ASXL1, ATG3, ATG7, ATIC, ATL3, ATM, ATP11B, ATP13A1, ATP1B1, ATP2A2, ATP2A3, ATP5F1A, ATP5F1B, ATP5F1C, ATP5F1D, ATP5ME, ATP5MF, ATP5MG, ATP5PB, ATP5PD, ATP5PF, ATP5PO, ATP6V0A1, ATP6V0D1, ATP6V1A, ATP6V1B2, ATP6V1D, ATP6V1E1, ATP6V1F, ATP6V1G1, ATP6V1H, ATR, AZGP1, AZU1, B2M, B3GNT3, B4GALT1, BACH1, BAG3, BAG5, BAG6, BAIAP2, BANF1, BASP1, BCAP31, BCL2L13, BDH1, BICD2, BICDL2, BID, BIN2, BLMH, BLVRA, BLVRB, BNIPL, BPGM, BPI, BPIFA1, BPIFA2, BPIFB1, BPIFB2, BPNT1, BROX, BST1, BTF3, BTF3L4, BUB3, BZW1, BZW2, C1QBP, C1QC, C1QTNF3, C3, C6, C7, C9, CA6, CAB39, CAB39L, CAD, CALML3, CALML5, CALR, CALU, CAMK2D, CAMP, CAND1, CANX, CAP1, CAPG, CAPN1, CAPN2, CAPNS1, CAPNS2, CAPZA1, CAPZA2, CAPZB, CARHSP1, CARS1, CASP14, CASP4, CAST, CAT, CBFB, CBR1, CBR3, CBX1, CBX3, CCDC47, CCDC6, CCDC80, CCL28, CCNDBP1, CCS, CCT2, CCT3, CCT4, CCT5, CCT6A, CCT7, CCT8, CD14, CD177, CD2AP, CD55, CD59, CD81, CD9, CDA, CDC37, CDC42, CDC42BPA, CDC42BPB, CDH1, CDK5RAP3, CDSN, CEACAM1, CEACAM5, CEACAM7, CEACAM8, CENPF, CEP250, CES1, CES2, CFAP43, CFB, CFH, CFL1, CGN, CGNL1, CGREF1, CHAD, CHCHD3, CHI3L1, CHI3L2, CHID1, CHIT1, CHMP2A, CHMP3, CHMP4B, CHMP5, CIAPIN1, CKAP2, CKAP4, CKB, CLCA4, CLEC3B, CLIC1, CLIC3, CLIC4, CLINT1, CLIP1, CLPTM1, CLTB, CLTC, CLU, CMAS, CMPK1, CNDP2, CNFN, CNN2, CNN3, CNOT1, CNOT12, CNP, CNPY2, COA3, COASY, COL4A4, COL4A5, COL6A1, COL7A1, COMT, COPA, COPB1, COPB2, COPE, COPG1, COPG2, COPS2, COPS4, CORO1A, CORO1B, CORO1C, COTL1, COX4I1, COX5A, COX5B, COX6B1, COX6C, COX7A2, CP, CPA4, CPD, CPE, CPNE1, CPNE3, CPPED1, CPT2, CRABP2, CRCT1, CRIP1, CRISP3, CRK, CRKL, CRLF3, CRNN, CROT, CRYAB, CRYZ, CS, CSDE1, CSE1L, CSK, CSMD3, CSNK1A1, CSNK2A1, CSNK2B, CST1, CST2, CST3, CST4, CST5, CSTA, CSTB, CTNNA1, CTNNA2, CTNNB1, CTNND1, CTPS1, CTSB, CTSC, CTSD, CTSG, CTTN, CTTNBP2, CTTNBP2NL, CUL3, CUL4B, CUL5, CUTA, CYB5R1, CYB5R3, CYBB, CYC1, CYCS, CYFIP1, CYFIP2, CYP1A1, CYP2S1, CYP4F2, CYP4F22, CYRIB, DAAM1, DAG1, DARS1, DAZAP1, DBI, DBNL, DCD, DCPS, DCTN1, DCTN2, DCXR, DDAH2, DDB1, DDI2, DDOST, DDRGK1, DDT, DDX1, DDX17, DDX19A, DDX39B, DDX3X, DDX46, DDX6, DECR1, DENR, DERA, DGKA, DHCR7, DHPS, DHRS1, DHRS7B, DHX15, DHX29, DHX9, DIAPH1, DIP2B, DLAT, DLD, DLST, DMBT1, DMKN, DMXL2, DNAH1, DNAH10, DNAH17, DNAH3, DNAH6, DNAH9, DNAJA2, DNAJB1, DNAJB11, DNAJB6, DNAJC13, DNAJC3, DNAJC5, DNAJC7, DNM1L, DNM2, DNPEP, DNPH1, DOCK9, DOP1B, DPM1, DPP3, DPP4, DPY30, DRG1, DSC2, DSC3, DSG1, DSG3, DSP, DST, DSTN, DUOX1, DYNC1H1, DYNC1I2, DYNC1LI2, DYNLL1, DYNLL2, DYSF, ECH1, ECHS1, ECM1, EEA1, EEF1A1, EEF1B2, EEF1D, EEF1G, EEF2, EFHD2, EFTUD2, EHBP1L1, EHD1, EIF1, EIF2A, EIF2AK2, EIF2B2, EIF2S1, EIF2S2, EIF2S3, EIF3A, EIF3B, EIF3CL, EIF3D, EIF3E, EIF3F, EIF3G, EIF3H, EIF3I, EIF3J, EIF3K, EIF3L, EIF3M, EIF4A1, EIF4A2, EIF4A3, EIF4B, EIF4E, EIF4EBP1, EIF4G1, EIF4G2, EIF4H, EIF5, EIF5A, EIF5B, EIF6, ELANE, ELOC, EML2, EML3, ENDOD1, ENDOU, ENO1, EPHA2, EPHX1, EPHX2, EPPK1, EPRS1, EPS15, EPS15L1, EPS8L1, EPS8L2, ERAP1, ERMP1, ERO1A, ERP29, ERP44, ESD, ESRP1, ESRP2, ESYT1, ESYT2, ETF1, ETFA, ETFB, ETFDH, ETHE1, EVPL, EWSR1, EXOC1, EXOC2, EXOC4, EXOC5, EXOC6B, EZR, F11R, FABP5, FAH, FAM162A, FAM3D, FARSA, FARSB, FASN, FAU, FBL, FBXO3, FCGBP, FDPS, FDXR, FERMT3, FEZF2, FGA, FGB, FGG, FH, FILIP1, FKBP15, FKBP1A, FKBP2, FKBP3, FKBP4, FLG, FLG2, FLII, FLNA, FLNB, FLOT1, FLOT2, FMNL1, FN1, FNTA, FOLR1, FRMD4A, FSCN1, FSIP2, FUBP1, FURIN, FUT3, G3BP1, G6PD, GAA, GAK, GALE, GALK1, GALNS, GALNT1, GALNT3, GAN, GANAB, GAPDH, GART, GBA1, GBE1, GBF1, GBP2, GBP6, GBP7, GC, GCA, GCN1, GCNT3, GDI1, GDI2, GDPD3, GET3, GET4, GFM2, GFPT1, GFUS, GGCT, GGH, GID8, GIGYF2, GIPC1, GLG1, GLO1, GLOD4, GLRX, GLRX3, GLTP, GLUD1, GLUL, GM2A, GMFG, GMPPA, GMPPB, GMPS, GNAI2, GNAI3, GNAS, GNB1, GNB2, GNG12, GNL1, GNPTG, GOLGA2, GOLGA3, GOLGA4, GOLGB1, GOLM1, GOLPH3L, GOT1, GOT2, GPD1L, GPD2, GPI, GPR179, GPT2, GRAMD4, GRB2, GRHPR, GRK2, GRN, GRPEL2, GSDMA, GSN, GSPT1, GSR, GSS, GSTK1, GSTM3, GSTO1, GSTP1, GSTT1, GTF3C1, GUK1, GYG1, H1-0, H1-4, H1-5, H2AC20, H2AC21, H2AZ1, H2BC12, H3C15, H4C1, HACL2, HADH, HADHA, HADHB, HAL, HARS1, HBB, HBD, HCLS1, HDAC2, HDGF, HDLBP, HEBP2, HECTD1, HEPHL1, HERC1, HEXB, HIBCH, HINT1, HIVEP2, HK1, HK2, HK3, HM13, HMCN2, HMGB1, HMGB2, HMGCL, HMGCS1, HMOX1, HMOX2, HNRNPA1, HNRNPA2B1, HNRNPA3, HNRNPAB, HNRNPC, HNRNPD, HNRNPDL, HNRNPF, HNRNPH1, HNRNPH2, HNRNPH3, HNRNPK, HNRNPL, HNRNPM, HNRNPR, HNRNPU, HNRNPUL1, HNRNPUL2, HOOK1, HOOK3, HOPX, HP, HP1BP3, HPRT1, HPSE, HPX, HRG, HRNR, HSBP1, HSD17B10, HSD17B12, HSD17B4, HSDL2, HSP90AA1, HSP90AB1, HSP90B1, HSPA2, HSPA4, HSPA4L, HSPA5, HSPA6, HSPA8, HSPA9, HSPB1, HSPB8, HSPD1, HSPE1, HSPG2, HSPH1, HTN1, HTRA1, HUWE1, HYDIN, HYOU1, IARS1, IARS2, IDE, IDH1, IDH2, IDH3B, IDI1, IFT140, IGBP1, IL18, IL1RN, IL36A, IL36G, IL36RN, ILF2, ILF3, IMMT, IMPA1, IMPA2, IMPDH2, INPP1, INTS10, IPO13, IPO4, IPO5, IPO7, IQGAP1, ISG15, ISOC1, ITGAM, ITGB2, ITIH1, ITIH2, ITIH4, ITPA, ITPR2, IVL, JCHAIN, JMJD7, JUP, KARS1, KCMF1, KHSRP, KIAA1217, KIF13B, KIF5B, KLC1, KLC3, KLK1, KLK10, KLK11, KLK13, KLK14, KLK7, KMT2A, KMT2B, KMT2C, KNG1, KPNA4, KPNA5, KPNB1, KPRP, KRT1, KRT10, KRT12, KRT13, KRT14, KRT15, KRT16, KRT17, KRT18, KRT19, KRT2, KRT23, KRT24, KRT28, KRT3, KRT31, KRT32, KRT33B, KRT34, KRT36, KRT4, KRT5, KRT6A, KRT6B, KRT6C, KRT7, KRT71, KRT73, KRT74, KRT75, KRT76, KRT77, KRT78, KRT8, KRT80, KRT84, KRT85, KRT9, KRTDAP, KTN1, LACRT, LAD1, LAMA3, LAMB2, LAMP1, LAMP2, LANCL1, LAP3, LARP1, LARS1, LASP1, LCN1, LCN2, LCP1, LDHA, LDHB, LDLR, LETM1, LGALS3, LGALS3BP, LGALSL, LMAN1, LMAN2, LMBRD1, LMNA, LMNB1, LMNB2, LMO7, LONP1, LPO, LRBA, LRFN2, LRG1, LRP1B, LRPPRC, LRRC47, LRRC59, LRRFIP1, LRRFIP2, LRRK2, LRSAM1, LSP1, LSS, LTA4H, LTF, LUC7L2, LY6G6C, LYPD3, LYPLA1, LYPLA2, LYZ, MACF1, MACROH2A1, MACROH2A2, MAGOH, MAL2, MAN2B1, MANF, MAOA, MAOB, MAP2K1, MAP2K3, MAP2K4, MAP4, MAPK1, MAPK13, MAPK14, MAPK3, MAPRE1, MAPRE2, MARCKS, MARCKSL1, MAT2A, MATR3, MAVS, MCCC1, MCFD2, MCTS1, MCU, MDH1, MDH2, MDN1, ME1, METAP1, METAP2, MGAM, MGAT1, MGLL, MGP, MGST2, MGST3, MIA3, MICALL1, MIF, MLF2, MMP8, MMP9, MMS19, MMUT, MNDA, MOGS, MON2, MOSPD3, MPDU1, MPO, MPP7, MPRIP, MPST, MROH1, MROH2B, MSLN, MSN, MT-ATP6, MT-CO2, MTAP, MTCH2, MTDH, MTHFD1, MTOR, MTPN, MUC16, MUC19, MUC21, MUC5B, MUC7, MVD, MVK, MVP, MX1, MYCBP2, MYCBPAP, MYD88, MYH10, MYH11, MYH14, MYH7B, MYH9, MYL12B, MYL6, MYLK, MYO18A, MYO1C, MYO1D, MYO1E, MYO1F, MYO5B, MYO6, MYO9A, MYO9B, MYZAP, NAA10, NAA15, NACA, NADSYN1, NAGK, NAMPT, NAP1L1, NAP1L4, NAPA, NAPG, NAPRT, NARS1, NAV1, NBAS, NBEAL2, NCCRP1, NCF2, NCF4, NCK2, NCKAP1, NCSTN, NDEL1, NDRG1, NDRG2, NDUFA10, NDUFA13, NDUFA5, NDUFA6, NDUFA9, NDUFAB1, NDUFB11, NDUFB8, NDUFS1, NDUFS2, NDUFS8, NDUFV2, NEB, NEBL, NEDD8, NHERF1, NIBAN1, NIBAN2, NIT2, NLRX1, NME1, NME2, NMT1, NNT, NOL3, NONO, NOP58, NPC2, NPEPL1, NPEPPS, NPLOC4, NPM1, NQO1, NRAS, NSDHL, NSF, NSFL1C, NSUN2, NT5C, NT5C2, NT5C3A, NUCB1, NUCB2, NUCLEOLIN, NUDT21, NUMA1, NUP133, NUP62, NUP93, NUTF2, OBSCN, OGA, OGDH, OLA1, OLFM4, OPA1, OPRPN, OPTN, OR1M1, ORM1, ORM2, OS9, OSBPL8, OSTC, OSTF1, OTUB1, OXCT1, OXSR1, P4HB, PA2G4, PABPC1, PABPC4, PACSIN2, PACSIN3, PADI1, PADI2, PADI4, PAFAH1B1, PAFAH1B2, PAFAH1B3, PAFAH2, PAICS, PALMD, PAM, PAPSS1, PARD3, PARK7, PATJ, PCBP1, PCBP2, PCK2, PCLO, PCMT1, PCNT, PCNX1, PCYOX1, PCYT2, PDAP1, PDCD10, PDCD6, PDCD6IP, PDE4DIP, PDHA1, PDHB, PDIA3, PDIA4, PDIA6, PDLIM1, PDLIM2, PDLIM5, PDXK, PDZD11, PDZRN3, PEA15, PEBP1, PEPD, PEX19, PFDN4, PFKL, PFKP, PFN1, PGAM1, PGD, PGK1, PGLS, PGLYRP1, PGLYRP2, PGM1, PGM2, PGRMC1, PGRMC2, PHACTR4, PHB1, PHB2, PHGDH, PHKB, PHPT1, PI3, PIGR, PIP, PIR, PITHD1, PITPNA, PITPNB, PKHD1, PKHD1L1, PKM, PKP1, PKP3, PLA2G2A, PLA2G4B, PLAA, PLAUR, PLBD1, PLCB3, PLCD1, PLD1, PLEC, PLEKHA1, PLG, PLIN3, PLOD1, PLP2, PLS1, PLS3, PLTP, PLXNB2, PMM2, PMPCA, PMVK, PNN, PNP, PNPO, PODXL, POF1B, POLE, POLR1C, POLR2A, PON1, POR, POTEI, PPA1, PPA2, PPCS, PPIA, PPIB, PPIC, PPIF, PPIL1, PPL, PPME1, PPP1CB, PPP1CC, PPP1R12A, PPP1R13L, PPP1R14B, PPP1R7, PPP2CA, PPP2CB, PPP2R1A, PPP2R1B, PPP2R2A, PPP2R5A, PPP2R5E, PPP4R1, PPP6C, PPP6R3, PRDX1, PRDX2, PRDX3, PRDX4, PRDX5, PRDX6, PRELP, PREP, PRH1, PRKACA, PRKAR2A, PRKCD, PRKCSH, PRKDC, PROM1, PRPF19, PRPF40A, PRPF8, PRPS2, PRPSAP1, PRR4, PRRC1, PRSS27, PRTN3, PRXL2A, PSAP, PSCA, PSMA1, PSMA2, PSMA3, PSMA4, PSMA5, PSMA6, PSMA7, PSMB1, PSMB2, PSMB3, PSMB4, PSMB5, PSMB6, PSMB7, PSMC1, PSMC2, PSMC3, PSMC4, PSMC5, PSMC6, PSMD1, PSMD11, PSMD12, PSMD13, PSMD14, PSMD2, PSMD3, PSMD4, PSMD5, PSMD6, PSMD7, PSMD8, PSMD9, PSME1, PSME2, PSME3, PSMF1, PTBP1, PTGES2, PTGES3, PTGR1, PTK6, PTPA, PTPN12, PTPN23, PTPN6, PTPRC, PURA, PYCARD, PYGB, PYGL, PYM1, QPCT, QSOX1, RAB10, RAB11A, RAB11FIP1, RAB14, RAB18, RAB1B, RAB21, RAB24, RAB25, RAB27A, RAB27B, RAB2A, RAB31, RAB35, RAB3D, RAB3GAP2, RAB5A, RAB5B, RAB5C, RAB6A, RAB7A, RABGAP1, RAC1, RAC2, RACK1, RAD23B, RALA, RALB, RAN, RANBP9, RANGAP1, RAP1A, RAP1B, RAP1GDS1, RAP2B, RAP2C, RARS1, RBBP4, RBM12, RBM14, RBM47, RBMXL2, RBP4, RCC2, RCN1, RCN2, RDH12, RDX, REEP6, RELA, RELCH, RELN, RER1, RETN, REXO2, RHCG, RHOA, RHOB, RHOG, RHOT2, RIC8A, RIGI, RMDN1, RNASE2, RNASE3, RNASE4, RNASET2, RNF213, RNH1, RNPEP, RO60, ROCK1, ROCK2, RP1L1, RP2, RPA3, RPL10, RPL10A, RPL11, RPL12, RPL13, RPL13A, RPL14, RPL15, RPL17, RPL18, RPL18A, RPL19, RPL21, RPL22, RPL23, RPL23A, RPL24, RPL26, RPL27, RPL27A, RPL28, RPL29, RPL3, RPL30, RPL31, RPL32, RPL34, RPL35, RPL35A, RPL36, RPL38, RPL4, RPL5, RPL6, RPL7, RPL7A, RPL8, RPL9, RPLP0, RPLP1, RPLP2, RPN1, RPN2, RPS10, RPS11, RPS12, RPS13, RPS14, RPS15, RPS15A, RPS16, RPS17, RPS18, RPS19, RPS2, RPS20, RPS21, RPS23, RPS24, RPS25, RPS27, RPS28, RPS3, RPS3A, RPS4X, RPS5, RPS6, RPS7, RPS8, RPS9, RPSA, RPTN, RRAGA, RRAGC, RRBP1, RTCA, RTCB, RTN4, RUFY1, RUVBL1, RUVBL2, RYR1, RYR2, RYR3, S100A10, S100A11, S100A12, S100A13, S100A14, S100A16, S100A2, S100A4, S100A6, S100A7, S100A8, S100A9, S100P, SACK1H, SACM1L, SACS, SAFB2, SAMD9, SAMHD1, SAMM50, SAR1A, SAR1B, SASH1, SBDS, SBF1, SBSN, SCEL, SCFD1, SCGB2A1, SCGB3A1, SCIN, SCP2, SCRIB, SCRN3, SDC4, SDCBP, SDCBP2, SDF4, SDHA, SDR16C5, SEC22B, SEC23A, SEC23B, SEC24A, SEC24B, SEC24C, SEC31A, SEC61A1, SEC63, SELENBP1, SEPTIN5, SEPTIN7, SEPTIN8, SEPTIN9, SERBP1, SERPINA1, SERPINA3, SERPINB1, SERPINB10, SERPINB13, SERPINB2, SERPINB3, SERPINB4, SERPINB5, SERPINB6, SERPINB8, SERPINC1, SERPING1, SET, SETD2, SF1, SF3A1, SF3A2, SF3A3, SF3B1, SF3B3, SF3B4, SFN, SFPQ, SFRP1, SGPL1, SH3BGRL, SH3BGRL2, SH3BGRL3, SH3BP1, SH3GL1, SH3GLB1, SH3GLB2, SHMT1, SHMT2, SHTN1, SIL1, SIRAL2, SIRPA, SKAP2, SKP1, SLC25A1, SLC25A11, SLC25A3, SLC25A5, SLC25A6, SLC27A4, SLC2A1, SLC2A3, SLK, SLPI, SMC3, SMPDL3B, SMR3B, SMS, SND1, SNRNP200, SNRPB, SNRPD1, SNRPE, SNX1, SNX3, SNX6, SNX9, SOD1, SOD2, SORD, SOWAHC, SPAG17, SPAG9, SPARCL1, SPCS2, SPECC1L, SPEG, SPG11, SPINK5, SPRR1A, SPRR1B, SPRR2A, SPRR2D, SPRR2F, SPRR3, SPTAN1, SPTBN1, SPTBN2, SPTBN4, SPTBN5, SPTLC1, SQOR, SRP14, SRP19, SRP54, SRP68, SRP72, SRPRA, SRRT, SRSF1, SRSF10, SRSF2, SRSF3, SSB, SSH3, SSR1, SSR3, ST13, STAMBP, STARD10, STARD9, STAT1, STAT3, STAT6, STATH, STIM1, STIP1, STK10, STK24, STK39, STK4, STOM, STOML2, STRAP, STRN, STRN3, STT3B, STUB1, STX7, STXBP2, STXBP3, SUB1, SUCLA2, SUCLG1, SUCLG2, SULF1, SULT2B1, SUN2, SURF4, SVIL, SWAP70, SYAP1, SYNCRIP, SYNE1, SYNE2, SYPL1, SZT2, TACC2, TACSTD2, TAF15, TAGLN2, TALDO1, TARDBP, TARS1, TBC1D2, TBC1D9B, TBCA, TCAF2, TCHH, TCN1, TCP1, TECR, TERF1, TES, TF, TFF3, TFG, TGM1, TGM3, THADA, THBS1, THEM6, TIMP1, TIMP2, TJP1, TJP2, TKFC, TKT, TLN1, TM9SF2, TMCO1, TMED10, TMED2, TMED9, TMEM109, TMEM165, TMEM33, TMEM40, TMEM43, TMEM79, TMOD3, TMPO, TMPRSS11A, TMPRSS11B, TMPRSS11D, TMPRSS11E, TMX2, TNFAIP2, TNPO1, TNPO3, TOLLIP, TOM1, TOM1L2, TOMM20, TOMM70, TOP1, TOR1AIP1, TPD52, TPD52L1, TPD52L2, TPI1, TPM3, TPM4, TPMT, TPP1, TPP2, TPPP, TPPP3, TPR, TPT1, TRADD, TRAPPC3, TRIM16, TRIM25, TRIM28, TRIM29, TRIM56, TRIOBP, TRIP10, TRMT13, TRRAP, TSG101, TSNAX, TSPO, TST, TTC12, TTC22, TTLL12, TTN, TTR, TUBA1C, TUBA4A, TUBB, TUBB2A, TUBB4B, TUBB6, TUFM, TUFT1, TWF1, TWF2, TXN, TXNDC17, TXNDC5, TXNL1, TYMP, U2AF2, U2SURP, UACA, UBA1, UBA6, UBB, UBE2D3, UBE2G1, UBE2K, UBE2L3, UBE2N, UBE2V1, UBE4B, UBL3, UBQLN2, UBR4, UCHL3, UCHL5, UFL1, UFM1, UGDH, UGGT1, UGP2, ULK3, UNC13D, UNC45A, UNC80, UPP1, UQCRB, UQCRC1, UQCRC2, UQCRFS1, UQCRQ, USO1, USP14, USP15, USP5, USP54, USP6NL, USP7, USP9X, UTRN, VAMP7, VAPA, VARS1, VASP, VAT1, VAV2, VBP1, VCL, VCP, VDAC1, VDAC2, VDAC3, VIM, VN1R5, VNN2, VPS13B, VPS13D, VPS26A, VPS28, VPS29, VPS33A, VPS35, VPS37B, VPS4B, VPS51, VSIG10L, VSIG8, VSNL1, VTN, WARS1, WASF2, WDR1, WDR11, WDR81, WFDC2, WNT5B, WSCD1, XIRP1, XK, XPO1, XRCC5, XRCC6, YARS1, YBX3, YIPF6, YOD1, YWHAB, YWHAE, YWHAG, YWHAH, YWHAQ, YWHAZ, ZC3H15, ZG16B, ZMPSTE24, ZNF185, ZW10
Column: Table_7.XLSX-Sheet1-Gene_Symbol
Caption: healthy controls, only the proteins being present at a percentage equal or greater than **7**  Click here for additional data file

Paper: PMC5932525 (part 1 of 2)
